Source: Rummagene, which extracts columns of genes from supplementary tables. Genes are given as human symbols even where the study used another organism, and not in the table's order.

Genes (18): ACTB PPP3CA MUC5AC EGFR ASPN LUM MUC1 PRDX1 TGFB1 PRKACA PRDX2 PPP3CB BAX TNF CALM2 GRN DCN BGN
Column: jcav10p3985.nxml--Gene_symbol
Caption: Table **3**  The Basic Properties of Selected Protein Screened from ProteomicsLUMBAXMUC5ACMUC1BGNDCNASPNPRKACAPPP3CAEGFRPRDX2PRDX1TGFB1GRNTNFACTBCALM2PPP3CB

Paper: PMC6692627
